Paper: PMC4927350
Source: Rummagene, which extracts columns of genes from supplementary tables. Genes are given as human symbols even where the study used another organism, and not in the table's order.

Column: v1.xml-Table_1-Cytokine
Genes (9): IFNG, IL10, IL13, IL2, IL4, IL5, IL6, IL7, TNF
